Paper: PMC7924305
Gene lists read by software from the paper's tables and supplementary files (Rummagene). Names were converted to human gene symbols, whatever the organism studied; row order is not kept.

Column: media-3.xlsx-RT-qPCR_array_design-Gene_Symbol; media-3.xlsx-ORF7a_WT_vs_non-infected-Target; media-3.xlsx-ORF7a_d115_vs_non-infected-Target; media-3.xlsx-ORF7a_d115_vs_ORF7a_WT-Target
Caption: infection with ORF7aWT and ORF7aΔ115 strains using an RT-qPCR array targeting 91 human transcripts (**Table S2**)
Genes (92): CD70, RIGI, TLR3, CDKN1B, OAS2, IFI6, NMI, IFITM1, IFI16, SH2D1A, IFITM3, TLR7, SOCS1, RPLP0, IFI27, IFNB1, MX1, IFI30, STING1, IFIT2, POMT1, CCL2, IRF2, IFNA1, CAV1, MNDA, PML, MX2, MYD88, IFNA2, TNFSF10, PSME2, CCL5, GAPDH, TLR8, CD86, CD80, TAP1, IFITM2, BST2, EIF2AK2, TLR9, NOS2, MAL, STAT1, HPRT1, HLA-A, VEGFA, IRF3, JAK1, TICAM1, IFNE, CIITA, IFIT3, IRF9, SHB, PRKCZ, IL15, STAT3, CASP1, OAS1, ACTB, ADAR, CRP, IFNAR2, HLA-G, IL10, HLA-E, STAT2, GBP1, TYK2, BAG3, IL6, MET, IFIT1, B2M, IRF5, ISG15, TRAF3, IRF1, HLA-B, TBP, ISG20, IFNW1, IFNAR1, CXCL10, IRF7, IFIH1, GUSB, JAK2, IFNA4, TIMP1

Column: media-3.xlsx-RT-qPCR_array_design-Ensembl_ID
Caption: infection with ORF7aWT and ORF7aΔ115 strains using an RT-qPCR array targeting 91 human transcripts (**Table S2**)
Genes (90): IRF2, CASP1, IFNA1, MET, MNDA, IRF5, MX2, IFIT1, NMI, PSME2, IFNA4, IFITM1, MX1, TAP1, IFNA2, STAT1, NOS2, MYD88, CIITA, STING1, BAG3, TLR9, HLA-A, CD86, IL15, CRP, ISG15, IRF9, HLA-G, PRKCZ, CXCL10, CAV1, GAPDH, ISG20, TNFSF10, OAS2, TLR8, JAK1, HLA-E, IFITM2, IFI30, IFIT2, IL10, ADAR, IFNB1, IFIH1, IFNAR2, TLR7, STAT2, IFI6, CD80, JAK2, CCL2, BST2, GUSB, SOCS1, TRAF3, PML, RPLP0, RIGI, IFNE, IRF3, CDKN1B, VEGFA, TBP, EIF2AK2, SH2D1A, TICAM1, MAL, CD70, IRF1, ACTB, IL6, IFI16, TYK2, HLA-B, IFNAR1, TLR3, IFI27, TIMP1, IFITM3, IRF7, IFIT3, OAS1, IFNW1, HPRT1, GBP1, B2M, STAT3, SHB

Column: media-3.xlsx-DEGs_ORF7a_WT_vs_non-infected-Target
Caption: infection with ORF7aWT and ORF7aΔ115 strains using an RT-qPCR array targeting 91 human transcripts (**Table S2**)
Genes (42): IFNE, TLR9, VEGFA, BAG3, CCL5, OAS2, CAV1, CDKN1B, IFI27, IFNA1, IFI16, ISG20, IFNW1, IFITM2, SOCS1, HLA-B, ISG15, HLA-A, PML, IRF7, IFNA4, CRP, IFI30, IFITM1, ACTB, IL10, B2M, HLA-E, GBP1, MX1, RIGI, ADAR, TIMP1, CXCL10, MAL, IFNB1, IRF5, RPLP0, IFI6, TNFSF10, JAK2, SH2D1A

Column: media-3.xlsx-DEGs_ORF7a_d115_vs_non-infected-Target
Caption: infection with ORF7aWT and ORF7aΔ115 strains using an RT-qPCR array targeting 91 human transcripts (**Table S2**)
Genes (55): ISG20, CRP, IRF5, IFNA2, IFNE, TLR9, CASP1, IRF2, IFI16, OAS2, HLA-B, RPLP0, IFNW1, TIMP1, SOCS1, IFNA1, PRKCZ, ISG15, CCL2, TLR7, MX2, IRF7, MAL, VEGFA, BAG3, IFI6, B2M, CXCL10, STING1, SH2D1A, MYD88, JAK2, CCL5, HLA-A, ACTB, RIGI, TRAF3, HLA-E, CAV1, IFI30, CD80, TICAM1, PML, TLR8, IFNA4, IFNB1, IFIT3, IRF9, CDKN1B, MX1, IL10, IFI27, TNFSF10, IFIH1, GBP1

Column: media-3.xlsx-DEGs_ORF7a_d115_vs_ORF7a_WT-Target
Caption: infection with ORF7aWT and ORF7aΔ115 strains using an RT-qPCR array targeting 91 human transcripts (**Table S2**)
Genes (9): IRF3, MYD88, IL10, TLR7, MX1, IRF5, GBP1, OAS2, IFITM3
